Gene lists read by software from the paper's tables and supplementary files (Rummagene). Names were converted to human gene symbols, whatever the organism studied; row order is not kept.

Genes (416): A2M ABAT ABCA7 ABCA8 ACBD4 ACCS ACOX2 ACP5 ACP6 ACYP2 ADAMTS1 ADAMTSL4 ADCY2 AGT AHRR ALDH3B1 ALPL AMER2 AMT AMY2B ANKRD65 ANOS1 APBA1 APC2 APOE APOL1 APOL3 ARAP3 ARHGAP26 ARHGDIG ARMC9 ARPIN ARPP19 ARSD ASPHD1 ATG9B ATOH8 ATP1B2 AVIL BAMBI BBOX1 BCAT1 BET1 BEX1 BEX4 BFSP1 BMF BMP2 BST2 BTBD19 C16orf89 C19orf18 C1S C2 C2orf92 C3 C4A C4B C6orf89 C9orf50 CA14 CABP4 CAMK2B CAMK4 CAPN3 CAPS CCDC14 CCDC159 CCDC183 CCDC80 CCDC9B CD59 CD68 CDCA7L CDH15 CDKN1A CENPV CENPW CFAP44 CFD CFI CHGB CHI3L1 CHI3L2 CHRNA9 CHST8 CHTF8 CNTF COL22A1 COL23A1 COQ8A COX18 CRIP1 CSPG4 CTNND2 CTSF CTSK CTSO CTSS CXCL14 CYB5R3 CYP1A1 CYP26A1 DDO DDX39B DIABLO DLL3 DLX3 DNER DSEL ECM1 ECSCR EFCAB13 EGR2 EGR3 EPHA3 EXTL1 F3 FABP7 FAIM2 FAM169A FAP FCRLA FGF1 FGF14 FMC1-LUC7L2 FOSB FRMD3 FXYD1 FXYD2 FXYD3 FZD7 GALNT9 GAS7 GBP3 GCNA GDF15 GDPD2 GFAP GJA5 GJC1 GLUD1 GOLGA8A GOLGA8B GPAT3 GPC2 GPNMB GPR37L1 GPX3 GRIA2 GSAP GTF2IRD2B H1-2 H2AC20 H2BC11 H2BC9 H3C6 H4C11 H4C12 HEPH HERC6 HHAT HHIP HIGD1A HIVEP3 HOPX HOXB5 HSD3B7 HSDL1 ICA1 ID4 IDI1 IFIT2 IFIT3 IFITM1 IFITM2 IGFBP3 IL1RAP IL33 IL6ST INPP5D IQCN ISLR ISM2 ITGAX ITGB4 ITPK1 JUND KCTD18 KDR KLF6 KLHDC1 KLHDC8A KLHL13 KRT16 LAMB3 LBHD1 LDOC1 LGI2 LGI4 LIF LRATD2 LRCOL1 LRRC4 LRRC56 LRRN1 LRRN4CL LSM4 LTBP3 LTC4S LY96 LYG1 LYNX1 MAFB MATN2 MATN3 MBNL3 MDK MED29 MGP MILR1 MPPED2 MR1 MRPS27 MSANTD3-TMEFF1 MSMP MTMR11 MTPN MTUS1 MUC1 MVP MYBPH MYL5 N4BP2L1 NBL1 NCAN NETO2 NEUROD1 NKAIN1 NME1-NME2 NNMT NPAS1 NPEPL1 NPFF NRN1 NUMBL NUPR1 OAZ2 OPHN1 P2RX6 PARP10 PCDH12 PCDHGB1 PDE7B PDP1 PDZRN3 PFKFB2 PFN4 PHKG1 PICK1 PID1 PIGY PIP5KL1 PJA1 PLA2G4B PLA2G4C PLAAT4 PLEKHB1 PLK2 PLK5 PLP1 PMEPA1 PNPLA7 PPP2R2B PRH1-TAS2R14 PRUNE2 PSORS1C1 PTBP3 PTGDS PTH2R PTPRCAP PTPRH QPRT QRICH2 RAB26 RAB34 RAB40B RAB43 RAB7B RANBP3L RAPGEF3 RARB RBKS RCBTB2 RCOR2 RDH5 REC8 RENBP RIC3 RILP RIN2 ROM1 RORA RTN1 RUMY2 RUMY3 RUNDC3A SAMD11 SCAND1 SCG2 SDSL SELENOP SERPINA3 SERPINE1 SERPINE2 SERPINF1 SEZ6L2 SGK1 SH3BGR SH3BP5 SH3TC2 SHBG SHH SHISA5 SHISA6 SHISAL1 SLC12A8 SLC15A2 SLC16A9 SLC17A3 SLC1A1 SLC22A4 SLC29A1 SLC2A11 SLC2A5 SLC35A2 SLC35H1 SLC37A1 SLC43A2 SLC6A1 SLCO3A1 SLCO4A1 SLFN5 SMAD6 SMAD9 SNX3 SNX32 SPOCD1 SPOCK2 SRGAP3 SSR3 STAP2 STING1 STRA6 STX3 SULF2 SULT1A1 SULT1A4 SURF4 SVIL SYBU SYNM TAC4 TACC2 TBX2 TCN2 TCTA TFAP2A TGM2 TGOLN2 THBS4 TIAM1 TIMP4 TJP2 TLCD2 TLE6 TM7SF2 TMCO4 TMEM132B TMEM140 TMEM229B TMEM255A TMOD1 TMPRSS5 TMT1B TNFAIP2 TNFRSF6B TNXB TP53INP1 TPD52 TRIB1 TRPV4 TSPAN11 TSPYL2 TUBA1B TUBB UCN2 UNC13D WFDC1 WNT5A XAF1 YPEL2 ZBTB7C ZFHX2 ZFP30 ZFP91 ZMAT1 ZMYND15 ZNF337 ZNF425 ZNF426 ZNF436 ZNF490 ZNF518A ZSCAN1 ZSCAN32
Column: 12276_2018_166_MOESM4_ESM.xlsx-DEGs-Gene_Symbol
Caption: Supplemetary Table S3

Genes (717): A4GALT ABCA1 ABCA4 ABCC3 ABCG4 ABHD1 ABTB3 ACAN ACAT2 ACKR5 ACP3 ACP5 ACSM5 ACTL10 ADAM19 ADAM28 ADAM33 ADAMTS14 ADAMTS15 ADAMTS18 ADAMTS2 ADAMTS6 ADAMTSL1 ADCY2 ADGRV1 ADRA1A ADRB2 AGBL2 AGT AGTR1 AIFM3 AKAP7 AKNA AKNAD1 AKR1C1 ALDH1L1 ALDOC ALPK2 ALPK3 ALPL AMPD3 ANK1 ANKFN1 ANKRD24 ANKS1A ANXA1 APOBEC3A APOBEC3G APOE AQP1 AQP4 AQP7 ARC ARGFX ARHGAP19 ARHGAP20 ARHGAP29 ARHGAP6 ARHGAP8 ARHGAP9 ARHGDIB ARID5B ARMH1 ARRDC4 ASPDH ASPM ATAD3C ATP1B2 ATP8B1 AURKB AXDND1 AZGP1 B3GNT5 BBOX1 BCAN BCL6B BEST1 BICC1 BIRC5 BMF BMP6 BMPER BPIFB3 BPIFB4 BST2 C11orf42 C11orf52 C1QTNF1 C1QTNF2 C1QTNF8 C2 C22orf15 C3 C4A CA14 CA2 CA9 CABLES1 CACNA1E CALHM2 CAMK4 CAPN9 CAPS2 CCDC116 CCDC80 CCDC9B CCL2 CCN2 CCN4 CCR7 CD226 CD34 CD38 CD44 CD5 CD70 CD74 CDC25A CDC45 CDCP1 CDH19 CDKN1C CDKN3 CDS1 CDT1 CEBPD CENPH CENPW CFAP206 CFAP276 CFAP43 CFAP73 CFB CFI CFLAR CGB7 CHAC1 CHGB CHI3L1 CHI3L2 CHRDL1 CHRNA5 CHRNA9 CHRNB2 CHRNB4 CIBAR2 CIMAP3 CLDN6 CLEC18B CLEC19A CLIC5 CLSPN CLU CLUL1 CMKLR1 CNGA3 CNIH3 CNN1 COL10A1 COL11A1 COL1A1 COL21A1 COL22A1 COL25A1 COL26A1 COL2A1 COL3A1 COL5A3 COL6A3 COL9A3 CORO2A COTL1 CPQ CPZ CRB1 CRB2 CREB3L1 CREG2 CRIP3 CRYAB CRYBA1 CRYBB2 CSPG4 CTSO CTXND1 CXCL10 CXCL12 CXCL14 CXCL9 CYB5R2 CYP21A2 CYP26B1 CYP2C8 CYP2E1 CYP46A1 CYP4F11 CYP51A1 DCN DCST1 DCT DDAH1 DDIT4L DEFB124 DEPDC1 DEPDC1B DEPP1 DEPTOR DHCR24 DHCR7 DIAPH3 DIPK1C DMRT1 DNAAF3 DNAI1 DNAI7 DNAJA4 DNAJB13 DOCK10 DPF3 DRC11 DRICH1 DSCAM DSCC1 DUSP6 DYNC1I1 E2F1 EAF2 EBF2 ECHDC2 ECSCR EDA EFCAB5 EFCAB6 EGR1 EGR3 EHD4 ELANE ELFN1 ELMOD1 ELOVL6 EMILIN3 ENDOU ENKUR ENTPD8 ENTREP1 EPB41L4B EPCAM EPHB6 EPN3 EPPK1 ERCC6L ETV4 EXOC3L4 F3 FADS2 FAM131C FAM181A FAM228A FAM81B FANCB FBLN2 FBLN5 FCRLA FDFT1 FDPS FGD5 FGF1 FGFBP2 FGFBP3 FIBIN FMOD FOLR1 FOXB2 FOXC2 FTCD FUT9 G6PC2 GABRD GALNT15 GALNT18 GAP43 GASK1B GBP3 GCNA GCNT4 GCNT7 GDPD2 GFAP GFI1 GGT5 GHR GINS1 GJA3 GJC3 GLCCI1 GLT8D2 GNG4 GPNMB GPR158 GPR179 GPR37 GPR37L1 GPR63 GPR88 GPRC5A GPX3 GREM2 GRIK3 GRIN2B GRM2 GRPR GUCY1A1 H1-4 H2AC6 H2BC9 H3C6 H3C8 HAPLN3 HEATR4 HEPH HES2 HHATL HHIPL2 HLA-DRB1 HMCN1 HMGA2 HMGB4 HMGCR HMGCS1 HMX3 HOPX HPCAL4 HR HS3ST1 HSD17B13 HSPA2 HSPB7 HSPB8 HTR2B ICOSLG IDI1 IER2 IGFBP7 IGFBPL1 IGSF21 IGSF5 IGSF9B IL11RA IL1R1 IL1RAP IL31RA IL4R IL6R IL7R INHBB INSIG1 INTS3 IP6K3 IRAG1 IRAK2 ITGA10 ITGA9 ITGB4 ITIH6 ITPRID1 JPH1 KCNA1 KCNB1 KCNIP1 KCNK2 KCNK7 KCNN4 KCNQ1 KCNQ3 KDR KIF2C KIFC1 KIRREL3 KIT KLF11 KLHL14 KLHL32 LAMA4 LAMP3 LBX1 LCN1 LDLR LEFTY2 LFNG LGALS4 LGI2 LGR5 LHFPL6 LHX6 LIX1 LMNB1 LMO2 LOXHD1 LPAR1 LPL LRATD2 LRP8 LRR1 LRRC2 LRRC4C LURAP1L MACROD2 MAD2L1 MAFB MAN1C1 MANSC4 MAP3K7CL MAP3K9 MAP7 MATN3 MBP MCIDAS MCM10 MEGF11 MEIOB MET MGAM MIP MISP MMP1 MND1 MPPED1 MPPED2 MPV17L MPZ MRAP2 MSH4 MSMO1 MVD MVK MYB MYBL1 MYCBPAP MYCN MYLK MYO5B MYO7A NCAPH NEBL NEU4 NEUROD2 NFAM1 NFATC2 NGFR NIM1K NKAIN1 NKG7 NLRP3 NMNAT2 NMU NNMT NOS2 NOXA1 NPPA NPR1 NR4A1 NR4A3 NRN1L NRP1 NSG1 NTF3 NTRK1 NTRK2 OMP OR2AE1 ORC1 P2RY12 PAH PAPPA2 PAPSS2 PAQR5 PAQR9 PBK PCDH12 PCDH19 PCLAF PCSK1 PDE7B PDZRN3 PGAP4 PGLYRP1 PIGR PIMREG PKDCC PLA2G2A PLA2G3 PLA2G5 PLAAT4 PLEKHA6 PLEKHA7 PLEKHB1 PLEKHG4 PLEKHG6 PLEKHS1 PLET1 PLP1 PLS1 PLXNA4 PMCH PNMA3 PNPLA3 POPDC1 POPDC2 POU2F3 POU3F1 PPP1R14C PPP2R2B PRAM1 PRDM16 PRKCH PROKR1 PRPH2 PRR18 PRRT4 PRSS12 PRSS23 PRSS3 PRSS33 PRSS50 PRSS8 PTCHD1 PTGDS PTH2R PTPRE PTPRM PTPRN PTTG1 PTX3 PXDNL RAB33A RAB3B RAPGEF3 RAPGEF5 RAPSN RASD1 RASGRP3 RASSF5 RCAN1 RCSD1 RET RFPL4A RFTN1 RGCC RGMA RGR RGS21 RGS3 RGS6 RIOX1 RIPOR2 RIPPLY2 RMI2 RPE65 RPH3A RPS6KA1 RRM2 RSPH14 RUMY3 SACK1D SCD SCEL SCG2 SCN1A SCUBE2 SEMA5B SERPINB10 SERPINE3 SERPINI1 SFRP2 SGO1 SH2D5 SHISA8 SHISAL1 SHOC1 SLC14A1 SLC15A2 SLC16A10 SLC17A1 SLC17A3 SLC22A1 SLC23A1 SLC24A3 SLC25A2 SLC27A6 SLC29A1 SLC30A3 SLC35F3 SLC35G3 SLC35G6 SLC46A2 SLC5A12 SLC5A4 SLC6A9 SLC7A10 SLC7A11 SLC8A1 SLCO1C1 SLCO2A1 SLCO4A1 SLITRK2 SMIM5 SNCAIP SNORC SNTG1 SOCS3 SORBS2 SORCS3 SOWAHB SP6 SPACDR SPATA12 SPEF1 SPMAP2 SPOCD1 SPOCK1 SQLE ST6GAL1 STARD4 STAT5A STEAP4 STK32A STK32B STPG2 STUM SULF2 SVEP1 SYCE1 SYNDIG1 SYNPO SYTL1 SYTL2 SYTL3 SYTL5 TAC4 TAF7L TBC1D4 TBR1 TCEA3 TDO2 TEDC1 TEK TENT5C TEX19 TFPI2 THBS1 THBS4 THRB THSD7B TIMP3 TK1 TLR10 TLR6 TM4SF1 TMC1 TMC2 TMC8 TMCC3 TMEM232 TMEM233 TMEM63C TMEM86A TMIE TMOD1 TMOD4 TMPRSS5 TNC TNFAIP3 TNFAIP6 TNFRSF14 TNFRSF1B TNNC1 TNNC2 TNNI1 TNNT1 TPBG TPPP3 TRPC3 TSC22D4 TSHR TSPAN1 TSPAN10 TSPAN32 TTC34 TTC9B TTLL13 TTLL6 TYMS UBE2C UBE2T UNC13D UNC5C UTS2B VAMP8 VASH2 VASN VEGFC VWA3A VWA5A VXN WDR97 WIPF3 WNT5A WSCD2 XIRP1 XKR5 ZBTB20 ZBTB8B ZFPM2 ZMYND12 ZNF436 ZNF483 ZNF556
Column: 12276_2018_166_MOESM3_ESM.xlsx-DEGs-gene
Caption: which was more than four-fold that in D0 cells (Fig. 2a and Supplementary Table **S2**)  Supplementary Table S2

Genes (796): ABCG2 ABI1 ACBD3 ACHE ACTB ACTG1 ACTL6A ADAM10 ADAM17 ADCYAP1 ADGRG1 AGPS AIF1 AIFM1 AIPL1 AKT1 ALDH1L1 ALPG ALPL ALPP AMBRA1 ANGPT1 ANGPT2 APAF1 APBB1 APCDD1 APLP1 APLP2 APOE APP AQP4 ARHGDIA ARHGDIG ARHGEF18 ARL4D ARL6IP1 ARRDC3 ASCL1 ASPA ASPM ASXL1 ATF5 ATG7 ATIC ATM ATOH1 ATOH7 AXIN1 AXIN2 BACE1 BANF1 BAX BBC3 BCAR1 BCL11B BCL2L1 BDNF BECN1 BEND6 BEST2 BHLHE22 BIRC5 BMI1 BMP2 BMP4 BMP7 BMPR1B BNIP3 BSX BYSL CA13 CACNG4 CACNG7 CADPS CALB1 CALB2 CAMK2A CAMSAP1 CAPZA2 CASP3 CASP9 CCDC126 CCDC141 CCDC88A CCL2 CCNB1 CCND1 CCND2 CCND3 CCNE1 CCNE2 CCR2 CCR4 CD164 CD24 CD34 CD44 CDC25A CDC27 CDC42 CDH13 CDH2 CDH4 CDK1 CDK2 CDK4 CDK5 CDK5RAP2 CDK5RAP3 CDKN1A CDKN1B CDKN1C CDKN2A CDR2L CDY1 CDY1B CEND1 CEP152 CHAT CHD7 CHEK1 CHMP3 CHRD CHRDL1 CHST11 CINP CIRBP CKAP4 CLN3 CNKSR2 CNN1 CNP CNR1 CNTF CNTFR CNTROB COX8A CPAP CPNE5 CPSF6 CRB1 CRB2 CREB1 CRX CRYAB CSPG4 CSPG5 CSRNP1 CST3 CTCF CTDNEP1 CTDSP1 CTDSP2 CTSA CUL1 CUL3 CUL4B CXCL12 CXCR4 CYTL1 DACH1 DBX1 DCHS1 DCX DDIT4 DES DGCR2 DGCR8 DHX30 DICER1 DISC1 DKK1 DKK3 DLG4 DLK1 DLL1 DLL3 DLL4 DLX1 DLX2 DLX5 DMRTA2 DNAJC2 DNMT1 DNMT3A DNMT3B DNTT DSCAML1 DTX1 DUOXA1 DVL1 DVL2 DYRK1A E2F3 EDA EDNRB EFHD1 EFNA2 EFNA3 EFNB1 EFNB2 EFNB3 EFS EGFL7 EGFR EIF2AK3 ELAVL2 ELAVL3 ELAVL4 EMG1 EMX1 EMX2 EN1 ENG ENO2 EOMES EPB41L1 EPHA4 EPHA5 EPHB2 EPHB3 EPM2AIP1 EPOR ERBB4 ESCO2 ETFA EXTL3 EYA1 EYA2 EZH2 FAAH FABP7 FAT4 FBXW7 FEZF1 FEZF2 FFAR1 FGF1 FGF2 FGF20 FGF8 FGFR1 FGFR2 FGFR3 FGFR4 FIZ1 FKBP8 FLT1 FLT4 FN1 FOXA2 FOXD4 FOXD4L1 FOXG1 FOXI2 FOXJ1 FOXN4 FOXO3 FOXP2 FOXRED1 FRS2 FSCN1 FSCN2 FSCN3 FST FUT4 FUT9 FZD1 FZD2 FZD8 FZD9 GABRG1 GAD1 GAD2 GAL GALC GAP43 GDF11 GDF6 GDNF GFAP GFRA2 GJA1 GJC1 GJD2 GLB1 GLI1 GLI2 GLI3 GLUL GMNN GNB3 GNL2 GNL3 GNL3L GPC4 GPM6A GPM6B GPR17 GRAP2 GRIA1 GRIN2B GRK1 GRM4 GRM5 GSK3B GSX1 GSX2 GUCY2D H2AX H3-3A H3-3B H3-7 HDAC1 HDAC2 HDAC3 HDAC5 HDAC9 HELT HES1 HES3 HES5 HES6 HES7 HEY1 HEY2 HEYL HGFAC HIF1A HIVEP2 HLA-B HMGA2 HMGB1 HMX2 HNF4A HRAS HSF1 HSF5 HTT HUWE1 ID1 ID2 ID3 ID4 IDH1 IFNB1 IGF1 IGF1R IGF2 IGHMBP2 IHH IL1B IL1R1 IL31RA IL6 INA INS INSC INSM1 IRX6 ISL1 ISX ITCH ITGB1 JAG1 JAK2 JUN KAT2A KAT6B KCNIP3 KCNJ8 KCTD11 KDM1B KDM4C KDM6B KIAA1549 KLF10 KLF4 KLK8 KRT15 L1CAM LAMB2 LAMC1 LASP1 LEF1 LGALS1 LGR5 LHX2 LHX4 LHX6 LHX9 LIFR LIMK2 LINGO1 LMX1A LMX1B LOX LRP6 LRRK2 MAD1L1 MAG MAGEH1 MAP1B MAP2 MAP4 MAPK3 MAPK7 MAPK8 MAPRE3 MAPT MARCKSL1 MARK4 MBP MC1R MCFD2 MCM2 MCM6 MCM7 MCPH1 MDK MECOM MECP2 MED26 MED31 MEIS1 MEIS2 MELK METRN MFSD8 MITF MMP2 MNX1 MOG MPRIP MRAP MRPS18A MSI1 MSI2 MSX1 MTMR4 MTOR MYCN MYT1 NANOG NAP1L2 NCAM1 NCAN NCOR1 NDE1 NDEL1 NDFIP1 NDN NDP NEDD1 NEDD4 NEDD4L NEDD9 NEFH NEFL NEFM NEIL3 NELL2 NEO1 NES NEUROD1 NEUROD2 NEUROD4 NEUROD6 NEUROG1 NEUROG2 NF1 NFIA NFIB NFIC NFIX NGF NGFR NID1 NKAP NKX2-2 NKX6-2 NLGN4X NOG NOTCH1 NOTCH2 NOTCH3 NOTCH4 NOVA2 NOX4 NPAS3 NPC1 NPDC1 NPM1 NR2E1 NR2E3 NR3C1 NR4A2 NRARP NRBP2 NRCAM NRG1 NRL NRTN NSMCE3 NTF3 NTF4 NTN1 NUB1 NUDC NUMB NUMBL NXPH1 OLIG1 OLIG2 OMG ONECUT1 ONECUT2 OPN1SW OPN4 OTUB2 OTX1 OTX2 P2RX7 P2RY10 P4HA3 PAF1 PAFAH1B1 PALMD PALS1 PARD3 PARD6A PATJ PAX2 PAX3 PAX6 PAX7 PBK PCNA PDCD7 PDE6B PDGFRA PDGFRB PDXK PHACTR2 PHACTR4 PHF10 PHF5A PITX3 PLAGL1 PLK1 PLP1 PODXL POU3F1 POU3F2 POU3F3 POU3F4 POU4F1 POU4F2 POU5F1 POU5F1B PPP1R12A PPP1R1B PPP4R3A PPT1 PPY PRC1 PRDM12 PRDM4 PRDM6 PRDM8 PRIM1 PRKDC PRKN PRNP PROM1 PROX1 PRPH2 PSAP PSEN1 PSME3 PSPH PSPN PTBP2 PTCH1 PTEN PTF1A PTN PTPN11 PTPN12 PTPRB PTPRD PTPRE PTPRG PTPRK PTPRZ1 PVALB QKI RAC1 RAC3 RAX RAX2 RB1 RBFOX1 RBFOX3 RBP3 RBPJ RBX1 RCC1 RCOR1 RCVRN RELN REST RET RGMA RHO RHPN2 RICTOR RIMKLB RLBP1 RNF113A ROCK1 ROCK2 ROM1 RORB RPE65 RTN4 RTN4R RTTN RYK S100B SALL3 SCRT2 SEBOX SEL1L SENP8 SERPINF1 SETD1A SETD1B SFRP2 SGK1 SGPL1 SHC1 SHC3 SHCBP1 SHH SHOC2 SIRT1 SIRT2 SIX3 SIX6 SKAP2 SLBP SLC1A2 SLC1A3 SLC22A4 SLC25A33 SMAD2 SMAD4 SMARCA2 SMARCA4 SMARCAD1 SMARCC1 SMARCE1 SMO SNAPC3 SNRPN SOCS2 SOCS3 SOD1 SOD2 SORL1 SOX1 SOX10 SOX11 SOX12 SOX13 SOX2 SOX21 SOX3 SOX4 SOX6 SOX8 SOX9 SP8 SPC24 SRGAP3 SRPRB SRRT SRY ST7L ST8SIA4 STAG1 STAT3 STAU2 STIL STIP1 STK26 STK3 STMN2 STOM STRADA SUFU SYCP3 SYN1 SYNGR3 SYP TAF12 TAF4 TBR1 TCF12 TCF4 TCF7 TCF7L1 TCOF1 TERT TFEC TGFB1 TGIF2 TH THOC2 THRSP THY1 TLE1 TLE4 TLL1 TMEM50B TMEM59 TNC TNF TNFRSF14 TNFSF10 TNR TP53 TP73 TPP1 TRA2B TREM2 TRIM3 TRIM32 TRIM61 TRRAP TSC2 TSPO TSSC4 TUB TUBG1 TULP3 TXLNA TYRO3 UBA3 UBB UBE2K UBE2M UBE2S UBE3A ULK3 UMODL1 UPF3A UPF3B USH2A USP2 UTF1 VEGFA VHL VSX1 VSX2 VWC2L WDR13 WDR62 WNK1 WNT1 WNT2B WNT3 WNT3A WNT5A WNT7A WNT7B WWP2 WWTR1 XPO1 XRCC2 YAP1 YWHAH ZBTB33 ZBTB45 ZDHHC5 ZFHX4 ZHX2 ZIC1 ZIC2 ZIC3 ZNF25 ZNF423 ZNF503 ZNF558 ZNF804A
Column: 12276_2018_166_MOESM2_ESM.xlsx-Sheet1-Neural_stem_cell_gene_set
Caption: EMBRYONIC_STEM_CELL and WONG_EMBRYONIC_STEM_CELL_CORE. The genes in each gene set are listed in Supplementary Table **S1**  Supplementary Table S1

Genes (397): ABCB7 ACAD8 ACTC1 ADH5 ADSL AK4 ALDH7A1 ALDOC AMOTL2 ANP32E APEX1 ARL5B ATP5PF ATP5PO AURKA AURKB BANF1 BAX BCAT1 BIRC5 BLM BRIX1 BTF3 BUB1 BUB1B BUB3 CACHD1 CALU CBX3 CCNA2 CCNB1 CCNB2 CCNC CCND1 CCND2 CCNF CCT5 CCT8 CDC20 CDC34 CDC6 CDC7 CDCA3 CDCA5 CDCA7 CDCA8 CDK1 CDK4 CDKN1C CDKN3 CHAF1A CHEK1 CHEK2 CISD1 CKAP2 CKS1B CKS2 CLPP COQ3 COX5B CRABP1 CRABP2 CRIPTO CSE1L CSRP2 CTNNA1 CTSC CYCS CYP26A1 DAP3 DARS2 DBF4 DDX18 DDX21 DEK DHX9 DLAT DLGAP5 DNMT1 DNTTIP1 DPP3 DSG2 DTL DTYMK E2F3 EBNA1BP2 ECHS1 EEF1E1 EEF2 EIF2S2 EIF2S3 EIF3A EIF3I EIF3K EIF3L EIF4A1 EIF4B EIF4EBP1 EIF6 ELOVL6 EMC8 ENO1 EPRS1 ERCC6L ERP29 ETFA EXO1 EXOSC7 FABP5 FARSA FBL FDPS FGFR1 FH G3BP1 GAL GART GDF3 GEMIN2 GEMIN6 GJA1 GLDC GLO1 GMNN GNA14 GNL3 GNPDA1 GSPT2 GSX1 GTSE1 HADH HAT1 HAUS1 HDAC1 HDAC2 HELLS HMGA1 HMGB2 HMGN5 HNRNPA1 HNRNPAB HNRNPK HNRNPL HSPA14 HSPA4 HSPA9 HSPE1 IARS1 IDH1 IFITM1 IGF2BP2 IMPDH2 IPO9 JADE1 JPT1 KGD4 KIF11 KIF20A KIF22 KIF23 KIF4A KPNA2 KPNA6 KRAS KRT18 KRT8 LDHB LEFTY1 LIN28A LMNB1 LRRN1 LSM10 LSM2 LSM4 LSM5 LYPLA1 MAD2L1 MAD2L2 MAPK13 MCM2 MCM3 MCM4 MCM5 MCM7 MGST1 MID1IP1 MRPL11 MRPL12 MRPL13 MRPL15 MRPL16 MRPL37 MRPL39 MRPL4 MRPS17 MRPS18B MRPS2 MRPS28 MRPS30 MRTO4 MSH2 MTF2 MTHFD1 MTHFD2 MYBL2 MYC NANOG NAP1L1 NASP NCAPD2 NCAPH NCBP2 NDC80 NDUFA11 NDUFA9 NDUFAB1 NDUFB10 NDUFB7 NDUFB8 NDUFS2 NEK2 NHP2 NIFK NIP7 NIPSNAP1 NLN NME2 NME4 NONO NOP10 NOP2 NPM1 NT5DC2 NTHL1 NUCLEOLIN NUDCD2 NUP107 NUSAP1 ORC1 OTX2 PA2G4 PABPC1 PARP1 PCNA PDCD2 PDHA1 PDIA4 PDPN PHB1 PHC1 PHF5A PIPOX PITX2 PLK1 PLK4 PODXL POLD1 POLE2 POLR2F POLR3K POP7 POU5F1 PPAT PPM1G PPP4C PRDX1 PRIM1 PRIM2 PRMT1 PRMT3 PROM1 PRPS1 PSIP1 PSMA2 PSMA3 PSMA5 PSMA7 PSMB5 PSMB6 PSMD14 PSME3 PTTG1 PUS1 RAB34 RACGAP1 RAD18 RAD23B RCC1 RCC2 RCN2 RFC3 RNPS1 RPA2 RPA3 RPL10A RPL13 RPL22 RPL24 RPL27A RPL4 RPL6 RPL7 RPLP0 RPP40 RPS12 RPS16 RPS19 RPS23 RPS24 RPS27 RPS3 RPS5 RPS8 RPSA RRM1 RRM2 RSL24D1 RUVBL1 RUVBL2 SACK1D SDHC SDHD SEMA6A SEPHS1 SEPHS2 SERPINH1 SET SFRP2 SINHCAF SLC16A1 SLC25A5 SLC2A1 SMC2 SMC4 SMS SNRNP40 SNRPA SNRPA1 SNRPD1 SNRPF SNX5 SOX2 SPAG5 SQLE SRSF10 SRSF7 SS18 SSB STIP1 STOML2 SUMO1 TCF19 TCF7L1 TCOF1 TEAD2 TERF1 TGIF1 TGIF2 THOC3 TIMCC TIMM13 TIMM44 TIMM8A TIMM8B TK1 TMEFF1 TNNT1 TOP2A TP53 TPX2 TRIP13 TRIP6 TTK TUBB TUBB6 U2AF1 UBE2G1 UBE2V2 UGDH UQCR11 UQCRH UTP18 VBP1 VRK1 WBP11 WDHD1 WDR77 WEE1 XPO1 XRCC5 YAP1 YY1 ZIC3 ZNF117 ZNF22 ZNF257 ZNF43
Column: 12276_2018_166_MOESM2_ESM.xlsx-Sheet1-embryonic_stem_cell_gene_set
Caption: EMBRYONIC_STEM_CELL and WONG_EMBRYONIC_STEM_CELL_CORE. The genes in each gene set are listed in Supplementary Table **S1**  Supplementary Table S1

Paper: PMC6193020
